Gene lists read by software from the paper's tables and supplementary files (Rummagene). Names were converted to human gene symbols, whatever the organism studied; row order is not kept.

Genes (6): WTAP METTL3 METTL14 FTO GAPDH ALKBH5
Column: 12864_2022_Article_8833.nxml--Genes
Caption: mRNA expression levels of m6A-related genes METTL3, WTAP, ALKBH5, FTO, and METTL**1**  Primers used for qRT-PCRMETTL3METTL14WTAPFTOALKBH5GAPDH

Paper: PMC9373449
